Paper: PMC9377185
Gene lists read by software from the paper's tables and supplementary files (Rummagene). Names were converted to human gene symbols, whatever the organism studied; row order is not kept.

Column: v1.xml-Table_1-Nearest_Gene
Genes (9): ADH1B DRD2 FUT2 GCKR KLB LRPPRC MAPT PTGER3 SLC39A8
